Paper: PMC6359792
Gene lists read by software from the paper's tables and supplementary files (Rummagene). Names were converted to human gene symbols, whatever the organism studied; row order is not kept.

Column: 12917_2019_Article_1791.nxml--Gene
Caption: follows: 95 °C for 3 min, followed by 40 cycles of 95 °C for **1**  Primers information for qRT-PCR in the studyADPNC/EBPαIL-6IL-10IL-17PLIN1PPARγTNF-αTGFBR1TGFBR2Smad3TGF-β1GAPDH
Genes (7): PLIN1, IL10, TGFBR2, IL6, IL17A, TGFBR1, GAPDH
